Source: Rummagene, which extracts columns of genes from supplementary tables. Genes are given as human symbols even where the study used another organism, and not in the table's order.

Genes (72): ADA, ADGRG1, ANGPT1, ANGPT2, ARG1, CA9, CCL17, CCL19, CCL20, CCL23, CCL3, CCL4, CD244, CD27, CD28, CD4, CD40, CD5, CD70, CD83, CD8A, CRTAM, CX3CL1, CXCL1, CXCL10, CXCL11, CXCL12, CXCL13, CXCL5, CXCL8, CXCL9, DCN, EGF, FASLG, FGF2, GZMA, GZMB, GZMH, HGF, ICOSLG, IL10, IL12RB1, IL13, IL15, IL18, IL2, IL33, IL4, IL5, IL6, IL7, KIR3DL1, KLRD1, LAG3, LAMP3, MMP12, MMP7, NCR1, NOS3, PDCD1, PGF, PTN, TEK, TNF, TNFRSF12A, TNFRSF21, TNFRSF4, TNFRSF9, TNFSF10, TNFSF12, TNFSF14, VEGFA
Column: nutrients-17-02421.nxml-Table_4-Unnamed_0

Paper: PMC12348936
